Paper: PMC5697415
Source: Rummagene, which extracts columns of genes from supplementary tables. Genes are given as human symbols even where the study used another organism, and not in the table's order.

Column: 13567_2017_Article_482.nxml--Unnamed_0
Caption: molecules (Table 1) as well as their immunogenic potential in C57BL/6 mice (Additional file **2**)  Responses to F, H and NP peptides in PPRV IC’89-infected sheepF3F7F8F9F10H4H6H7H8H9H10NP1NP3NP7NP8NP9NP10
Genes (8): ATP5PF, F10, F2, F3, F5, F7, F8, F9

Column: 13567_2017_Article_482.nxml--Peptide
Genes (9): F10, F3, F7, F8, F9, H1-0, HMX1, LNP1, NR4A1
